Paper: PMC11101226
Gene lists read by software from the paper's tables and supplementary files (Rummagene). Names were converted to human gene symbols, whatever the organism studied; row order is not kept.

Column: cm9-137-1246.nxml-Table_1-Gene
Genes (6): ABCC6, ABCG5, APOB, LDLR, LRP6, PLIN1
